Paper: PMC6307848
Source: Rummagene, which extracts columns of genes from supplementary tables. Genes are given as human symbols even where the study used another organism, and not in the table's order.

Column: JCMM-23-426-s007.docx-0-Antibody
Caption: ImageJ software and normalized to ACTB. All the antibody information was listed in Table **S2**  Click here for additional data file
Genes (6): BAX CYP11A1 CYP17A1 HSD11B1 HSD3B1 LHCGR
